Paper: PMC12436998 (part 3 of 6)
Source: Rummagene, which extracts columns of genes from supplementary tables. Genes are given as human symbols even where the study used another organism, and not in the table's order.

Column: GLIA-73-2167-s010.xlsx-STab8-DS_DEGs-Unnamed_18
Genes (1718): A2M, AACS, AARS1, AASS, ABCA1, ABCA5, ABHD12B, ABHD2, ABHD5, ABTB2, ACKR3, ACOT13, ACOT8, ACOXL, ACP2, ACTA2, ACTC1, ADAM19, ADAMTS16, ADAMTS18, ADAMTS2, ADAMTS4, ADAMTS8, ADAMTS9, ADCY2, ADGRG1, ADGRG2, ADGRL3, ADM, ADRA2A, AEN, AFF1, AFG3L2, AGBL1, AGPAT2, AGPAT3, AHDC1, AIFM2, AJAP1, AJUBA, AKAP1, AKIRIN1, AKR7A2, AKT3, ALDH1A1, ALDH2, ALDOC, ALG10B, ALG9, ALKAL2, ALKBH2, ALPL, AMMECR1, AMOTL1, AMOTL2, AMPH, ANAPC13, ANGPT2, ANKMY2, ANKRD18A, ANKRD33B, ANKRD34B, ANKRD36C, ANKRD6, ANOS1, ANTXR2, ANXA11, AP1M2, AP1S2, AP1S3, APBB1, APCDD1, APELA, APLNR, APLP1, APOE, APOLD1, APPBP2, APPL2, APRT, ARFGEF1, ARFGEF3, ARHGAP10, ARHGAP15, ARHGAP18, ARHGAP24, ARHGAP26, ARHGAP28, ARHGAP4, ARHGAP42, ARHGEF16, ARHGEF17, ARHGEF19, ARHGEF5, ARID5B, ARK2C, ARL2BP, ARL4C, ARNT2, ARRB1, ARSD, ARSL, ARX, ASAP2, ASF1B, ASS1, ASTN1, ASXL1, ASXL3, ATCAY, ATOH8, ATP11C, ATP2B1, ATP5F1E, ATP5PD, ATP7A, ATXN1, ATXN7L1, AUTS2, B3GALNT1, B3GALT1, B3GALT5, B3GAT2, B3GLCT, B3GNT2, B3GNT7, B4GALNT4, B4GALT4, BAALC, BACE1, BACH2, BAG2, BAHCC1, BARHL1, BARHL2, BCAR3, BCAT2, BCL11A, BCL11B, BCL7C, BCO1, BCOR, BCORL1, BEND3, BEND4, BICDL2, BIK, BLVRA, BLVRB, BMF, BMI1, BMPR1B, BMPR2, BNC2, BNIP3L, BOC, BRICD5, BST2, BTBD9, BTD, BTF3, BTG2, C13orf42, C19orf12, C19orf33, C1GALT1, C1QTNF6, C1orf115, C1orf53, C20orf96, C21orf58, C2CD4C, C2orf15, C5, C5orf24, C6orf132, C6orf89, CAB39L, CABLES1, CABLES2, CABP1, CACHD1, CACNA2D1, CACNB3, CACNG8, CADM1, CADM3, CADPS2, CALB1, CALN1, CAMK1, CAMK2N1, CAMK2N2, CAMKV, CAP2, CAPG, CAPN1, CAPN2, CAPS2, CARD10, CARD8, CASP3, CAVIN1, CBR1, CBR3, CBX6, CCDC102B, CCDC148, CCDC15, CCDC160, CCDC169, CCDC177, CCDC181, CCDC186, CCDC191, CCDC30, CCDC50, CCDC69, CCDC74A, CCDC80, CCDC92, CCDC92B, CCKBR, CCL2, CCN2, CCNG2, CD24, CD2AP, CD47, CD82, CD9, CD99, CD99L2, CDC37L1, CDCA7L, CDCP1, CDH1, CDH11, CDH2, CDH20, CDH3, CDH6, CDH8, CDK2, CDK7, CDKL5, CDON, CDS1, CDYL, CEBPZ, CEBPZOS, CEMIP2, CEP112, CEP170B, CEP41, CER1, CES2, CFAP210, CFAP68, CFAP77, CFAP95, CGN, CGNL1, CHCHD10, CHFR, CHMP3, CHRM3, CHST6, CHST7, CHST8, CHST9, CIBAR1, CKMT1A, CKMT1B, CLDN1, CLDN10, CLDN6, CLDN7, CLGN, CLHC1, CLN5, CLU, CMTM3, CMYA5, CNKSR3, CNMD, CNN1, CNTFR, CNTN1, CNTN2, COBL, COBLL1, COL11A1, COL14A1, COL1A1, COL1A2, COL2A1, COL4A5, COL4A6, COL5A2, COL6A1, COL6A2, COL9A1, COL9A2, COL9A3, COLEC12, COLGALT1, COLGALT2, COMMD3, COMTD1, COTL1, CPE, CPNE7, CPS1, CPT1A, CPT1C, CR1L, CRABP2, CRACR2B, CRB2, CREB5, CRIP2, CRIPTO, CROCC, CROT, CRYBG1, CRYBG3, CRYM, CSAD, CST3, CSTPP1, CTNNA2, CTNND2, CTSC, CTSV, CTTNBP2, CTXN1, CUEDC1, CUEDC2, CUL9, CXCL12, CXCL14, CXCR4, CXXC4, CYB5A, CYB5R1, CYCS, CYP26A1, CYP2S1, DAB2, DACH1, DAP, DAPK1, DAPK2, DBNDD1, DCAF12, DCAF4, DCAKD, DCHS1, DCLK1, DCLK2, DCPH1, DCTN3, DCUN1D4, DDAH2, DDHD2, DDIT4, DDX21, DEGS1, DENND1B, DENND2B, DENND5B, DENND6A, DENND6B, DEPTOR, DESI2, DET1, DGKA, DGKZ, DHRS3, DHX32, DIAPH2, DIPK1C, DIXDC1, DKK1, DLAT, DLC1, DLGAP1, DLL1, DMKN, DMRT3, DMRTA1, DMRTA2, DMXL1, DMXL2, DNAJB6, DNALI1, DNMT3B, DOCK11, DOCK5, DOCK6, DOK6, DPEP3, DPF1, DPPA2, DPPA3, DPPA4, DPYSL3, DPYSL4, DPYSL5, DRD4, DSEL, DSG2, DSP, DTX2, DTX4, DUSP16, DUSP5, DUSP6, DUSP8, DYNLT2B, DZIP1, DZIP1L, E2F2, E2F6, ECEL1, ECHDC2, EDIL3, EDN1, EDNRA, EDNRB, EEF1A2, EEF1AKMT1, EFEMP2, EFHC1, EFNB1, EFNB3, EFR3B, EID2B, EIF2AK4, EIF4ENIF1, ELAVL3, ELF1, ELF3, ELOVL4, EMC7, EMID1, EMP2, EMX2, ENDOV, ENKD1, ENPP1, ENTREP3, EOMES, EPB41L4B, EPCAM, EPHA1, EPHA7, EPHB1, EPHB3, EPHX2, EPHX3, EPS8L2, ERBB2, ERBB3, ERBB4, ERMARD, ERVK3-1, ERVMER34-1, ESCO1, ESRP1, ESRP2, ETFRF1, ETS2, ETV4, EXD3, EXOC2, EXOSC5, EXPH5, EYA2, EZR, F11R, F2RL1, FAABTP, FABP5, FADS1, FADS2, FAM107A, FAM110B, FAM114A1, FAM120B, FAM124A, FAM169A, FAM20A, FAM20C, FAM217B, FAM227A, FAM228B, FAM89B, FAP, FBLIM1, FBN1, FBN2, FBRS, FBXL17, FBXO2, FBXO4, FBXO44, FERMT1, FEZ1, FEZ2, FEZF2, FGF19, FGF2, FGF4, FGFR3, FHL2, FHOD3, FIGN, FILIP1, FIZ1, FKBP4, FLNB, FLRT2, FLT1, FLVCR1, FNDC3A, FNDC5, FNIP2, FOSL2, FOXA2, FOXA3, FOXD3, FOXE3, FOXH1, FOXN3, FOXO1, FOXO4, FPGT, FRAT1, FRAT2, FRMD4A, FRMD4B, FRRS1L, FRZB, FXYD5, FZD2, FZD3, FZD8, GABARAPL1, GABBR2, GABRB3, GALC, GALNT16, GALNT3, GALNT6, GALNT7, GAP43, GAS1, GCLC, GCNT2, GDF3, GDPD2, GFPT2, GGH, GKAP1, GLB1L3, GLCE, GLI1, GLI3, GLIPR2, GLIS3, GLT1D1, GLT8D1, GNAZ, GNB4, GNG12, GNG4, GNL3, GNPTAB, GOLGA1, GOLGA8A, GOLGA8B, GOPC, GPC3, GPC4, GPC6, GPLD1, GPM6A, GPR143, GPR153, GPR160, GPR173, GPR176, GPSM1, GPSM2, GRB7, GREB1, GRHL2, GRID2, GRM3, GRM4, GRTP1, GSAP, GSDMD, GSE1, GSTM3, GSTO2, GSTP1, GUCA1A, GVQW3, H6PD, HACL1, HAPLN1, HAUS5, HDAC6, HDAC9, HEMK2, HEPH, HERC5, HES1, HES4, HES5, HESX1, HEY1, HEY2, HGSNAT, HHAT, HHLA1, HK1, HLTF, HMOX2, HOMER3, HOOK2, HP1BP3, HPDL, HPGD, HRH2, HRK, HS3ST3A1, HS3ST5, HS6ST2, HS6ST3, HSD11B1L, HSD11B2, HSD17B4, HSF2, HSPA1A, HSPA2, HSPA9, HSPG2, HTATIP2, HTRA1, HUNK, ICA1, ICA1L, ID3, ID4, IDH2, IDH3A, IDO1, IDS, IER5L, IFITM3, IFT140, IFT52, IFT74, IFT81, IFT88, IGDCC3, IGDCC4, IGFBP2, IGFBP3, IGFBP5, IGSF1, IGSF8, IKBIP, IKZF2, IL11RA, IL13RA1, IL6ST, ILDR2, IMMP1L, INA, INHBA, INO80D, INPP1, INPP5D, INSR, IQCE, IQCK, IQGAP1, IQSEC2, IRAG1, IRF2BPL, IRX1, IRX2, IRX3, ISOC2, ISYNA1, ITGA5, ITGA6, ITM2A, ITPK1, ITPR2, ITPR3, ITPRID2, ITPRIPL2, ITSN2, JADE1, JADE2, JAG1, JAG2, JAKMIP2, JARID2, JAZF1, JMJD1C, JRK, JUN, KALRN, KANK4, KAT7, KCNC4, KCND2, KCNG3, KCNJ13, KCNK1, KCNK10, KCNK12, KCNK6, KCNMA1, KCNN2, KCNS3, KCNT2, KCTD20, KDF1, KDM6B, KDR, KIF13A, KIF1A, KIF21A, KIF5A, KIF5C, KIFAP3, KIFBP, KIFC2, KIT, KIZ, KLF7, KLHDC8A, KLHDC8B, KLHL14, KLHL22, KLHL27, KLHL4, KLKB1, KRAS, KRT18, KRTCAP3, KSR2, L1TD1, LACTB, LAD1, LAMA1, LAMB1, LAMB2, LANCL1, LAPTM4B, LARGE2, LARP1B, LBH, LCK, LDB2, LEF1, LEMD1, LFNG, LGALS1, LGALS8, LGI1, LHFPL4, LHX1, LHX5, LHX9, LIM2, LIMA1, LINGO1, LITAF, LIX1L, LMF1, LMO3, LMOD1, LMX1A, LOXL1, LPAR3, LPIN1, LPL, LRAT, LRATD1, LRP2, LRP4, LRRC2, LRRC4, LRRC4C, LRRC57, LRRC8C, LRRIQ1, LSAMP, LTB4R, LTBP4, LUZP2, LYAR, LYN, LYPD1, LYRM9, LZTS3, MACROH2A1, MACROH2A2, MAD2L2, MAGED1, MAGEH1, MAGI2, MAL2, MAML3, MANEAL, MAP1A, MAP2, MAP3K11, MAP3K21, MAP3K6, MAP4K1, MAP6, MAP7, MAP7D1, MAPK13, MARCHF3, MARCKS, MARVELD2, MARVELD3, MAST2, MAST4, MATCAP1, MATK, MB21D2, MBNL2, MBP, MCC, MCOLN3, MCRIP2, MDFIC, MDGA1, ME3, MECOM, MEF2C, MEGF10, MEGF9, MEIS1, MEIS2, MET, METRN, MFGE8, MGAT4C, MGMT, MGST1, MICB, MID1, MID1IP1, MIMS1, MINDY2, MITF, MIXL1, MKS1, MLEC, MLF1, MLKL, MLLT3, MME, MMP24, MMP25, MMRN1, MOB3A, MOK, MORN2, MORN4, MPV17L, MRAP2, MRC2, MRPL34, MRS2, MSANTD4, MSI1, MSRB3, MSX1, MT1E, MT1F, MT1G, MT1H, MT1M, MT1X, MT2A, MTA3, MTCL1, MTMR12, MUC3A, MVB12B, MXD3, MXD4, MXRA8, MYLIP, MYLK, MYO18A, MYO1E, MYO5B, MYOZ3, MYSM1, MZF1, NACC1, NACC2, NADK2, NANOG, NAV1, NAV3, NCALD, NCAM1, NCOA6, NCOA7, NDN, NDUFAB1, NDUFAF6, NDUFAF7, NECAB1, NECAB3, NEDD9, NEFH, NEFL, NEK6, NEK8, NEK9, NEO1, NFATC1, NFE2L3, NFIB, NFKBIB, NHLH1, NIBAN1, NIPAL1, NKAIN3, NKD1, NKX1-2, NLGN1, NLGN4X, NLN, NLRP1, NMI, NMRK2, NMU, NOG, NOL11, NOL4L, NOP16, NOP56, NOS1, NOS2, NOVA1, NPC1, NPHP3, NQO2, NR2E1, NR2F1, NR2F2, NR3C1, NRIP1, NRIP3, NRP1, NRTN, NRXN1, NSD2, NSG1, NSMAF, NUAK1, NUAK2, NUCLEOLIN, NUP35, NXT1, OAF, OAT, ODAD4, ODC1, ODF2, OGDHL, OLFM2, OLFM3, OLFML3, OLIG3, OPN3, ORAI1, OSBPL10, OTX1, OTX2, P2RY11, P3H2, PACSIN3, PAG1, PAK1, PAK3, PALLD, PALM3, PAPPA, PAPSS2, PARP1, PARP14, PARVA, PATJ, PAX3, PAX5, PAX6, PAX7, PBDC1, PBK, PCBP4, PCDH1, PCDH11X, PCDH17, PCDH19, PCDH8, PCDH9, PCED1A, PCK2, PCLAF, PCNX4, PCSK9, PCYOX1L, PCYT1B, PDCD2L, PDCD4, PDGFA, PDGFC, PDK3, PDLIM1, PDLIM7, PDPN, PDZD4, PELI1, PFKFB2, PFKFB3, PFKFB4, PGM2L1, PHACTR2, PHC1, PHC2, PHLDA1, PHLDA2, PHLDA3, PHTF1, PIAS1, PIBF1, PIK3C2B, PIK3CD, PIK3R1, PIK3R3, PIM1, PIM2, PINX1, PIP4P2, PIPOX, PITPNC1, PIWIL2, PKIA, PKNOX1, PKNOX2, PLA2G3, PLAAT3, PLAAT5, PLAC9, PLAGL1, PLAGL2, PLAT, PLCB1, PLCE1, PLEKHA4, PLEKHG1, PLEKHG2, PLPP1, PLPP2, PLPP7, PLS1, PLS3, PLSCR1, PLXNA2, PMAIP1, PMM2, PNCK, PNP, PNPLA3, PODXL, POFUT4, POLR1G, POLR3G, POLR3GL, POU2F2, POU3F2, POU3F3, POU3F4, POU4F1, POU5F1, POU5F1B, PPARGC1B, PPIC, PPL, PPM1B, PPM1H, PPM1N, PPP1R14A, PPP1R3B, PPP2R2B, PPP2R2C, PPP2R5A, PPT2, PRAF2, PRDM14, PRDM16, PRDM2, PRDX1, PRELID2, PRH1, PRICKLE1, PRIMPOL, PRKAR1B, PRKCA, PRKCD, PRNP, PROCR, PROSER3, PRR14, PRRT2, PRRX2, PRSS12, PRSS16, PRSS8, PRTFDC1, PRTG, PRXL2A, PSIP1, PSMG3, PSTPIP2, PTAR1, PTCH1, PTCHD1, PTGR1, PTGR3, PTH1R, PTK2B, PTMA, PTPN11, PTPN18, PTPN5, PTPN9, PTPRM, PTPRN, PTX3, PURG, PVR, PWWP2A, PWWP3B, PXMP2, PYCARD, PYGO1, PYGO2, RAB11FIP1, RAB11FIP4, RAB15, RAB20, RAB25, RAB29, RAB34, RAB3B, RAB6B, RABGAP1L, RABL2A, RAC3, RAI1, RALGDS, RAP1GAP2, RAPGEF5, RARG, RARRES2, RASGEF1A, RASGRP2, RASL11B, RBFOX1, RBFOX3, RBM47, RBP7, RBPJ, RBPMS, RBPMS2, RCAN2, RCAN3, RCBTB2, REEP5, RESF1, RET, REV3L, REXO2, RFLNB, RFTN1, RFX2, RFX4, RGL1, RGL3, RGMA, RGS10, RGS5, RHBDD2, RHBDL3, RHOB, RHOBTB1, RHOBTB3, RHOC, RHOF, RIF1, RIGI, RIMS4, RIN2, RINL, RIPK4, RIPPLY3, RMND5B, RNASET2, RNF125, RNF144A, RNF145, RNF152, RNF175, RNF217, RNFT2, ROBO2, RORA, RPF2, RPP25, RPRM, RPRML, RPS6KA3, RRAGD, RRAS2, RRM2B, RSPH3, RSPO1, RSPO2, RSPO3, RTL5, RTL8B, RTN1, RTN4IP1, RTP1, RUFY2, RUNX1T1, RYR1, RYR2, S100A10, SACK1F, SACK1G, SAMD4A, SAMD5, SAMHD1, SANBR, SARM1, SC5D, SCAMP5, SCARA3, SCARB1, SCD5, SCG3, SCGB3A2, SCML1, SCN1B, SCN9A, SCNN1A, SCUBE1, SCUBE2, SCUBE3, SDC2, SDC4, SDHD, SDK2, SEC24D, SEL1L3, SELENOP, SEMA3A, SEMA3C, SEMA3D, SEMA5B, SEMA6A, SENP2, SEPHS1, SEPSECS, SERP2, SERPINB9, SERTAD2, SERTAD4, SESN3, SETBP1, SFMBT2, SFRP2, SFT2D3, SGK1, SGK3, SH2D5, SH3GL3, SH3KBP1, SHANK2, SHF, SHFL, SHISA9, SIGIRR, SIMC1, SIPA1L2, SIRT1, SKIDA1, SKIL, SLC12A8, SLC16A1, SLC17A5, SLC18B1, SLC1A2, SLC22A17, SLC22A23, SLC24A2, SLC25A1, SLC25A19, SLC25A24, SLC27A3, SLC29A1, SLC2A13, SLC2A3, SLC2A4RG, SLC30A3, SLC35D1, SLC35E2B, SLC35F2, SLC38A5, SLC39A10, SLC39A14, SLC41A3, SLC43A1, SLC44A1, SLC4A11, SLC66A3, SLC68A1, SLC6A16, SLC6A6, SLC7A2, SLC7A3, SLC7A6, SLC9A7, SLCO1A2, SLCO4A1, SLCO4C1, SLIRP, SLIT2, SMAD3, SMARCA2, SMARCD3, SMG6, SMIM10L2A, SMIM8, SMPDL3B, SNCA, SNRPN, SNTG2, SOBP, SORBS1, SORBS2, SORCS2, SORL1, SOX1, SOX10, SOX15, SOX3, SOX5, SOX6, SOX9, SP5, SPA17, SPACA6, SPART, SPATA33, SPEG, SPHK1, SPINK5, SPINT1, SPINT2, SPOCK1, SPRY2, SPRY4, SPSB2, SPSB4, SPTBN1, SPTLC2, SRGAP3, SRR, SRRM3, SRY, SSBP4, SSTR2, ST14, ST3GAL1, ST3GAL3, ST6GAL1, ST6GAL2, ST6GALNAC5, ST8SIA2, ST8SIA3, STAT6, STC2, STEAP2, STK10, STMN3, STMN4, STOM, STOX1, STOX2, STX3, SUFU, SULF1, SUMF1, SUN2, SVIP, SWAP70, SYDE1, SYNGR1, SYNGR3, SYT11, SYT14, SYT17, SYT2, SYT6, TAF4B, TAF5, TAGLN3, TALDO1, TANC1, TANC2, TAOK3, TAP1, TAP2, TAPBP, TARS1, TBC1D15, TBC1D23, TBC1D4, TBC1D5, TBC1D9, TBCC, TBCK, TBL1Y, TBX1, TBX2, TBX3, TC2N, TCAF1, TCEA1, TCEA2, TCEAL5, TCEAL7, TCHP, TCTN1, TDRP, TEAD4, TENM4, TENT5A, TENT5B, TERF1, TESC, TESK2, TESMIN, TET2, TFAP2A, TFAP2B, TFCP2L1, TFE3, TFPI, THBS2, THEM4, THEMIS2, THRB, THSD4, THY1, TIMM8A, TIMP3, TIMP4, TJP2, TJP3, TLCD1, TLCD5, TMCC3, TMEM106C, TMEM125, TMEM132B, TMEM132C, TMEM151B, TMEM158, TMEM164, TMEM169, TMEM178A, TMEM200B, TMEM231, TMEM263, TMEM38A, TMEM45A, TMEM54, TMEM64, TMEM67, TMEM88, TMEM8B, TMEM91, TMSB15A, TMSB4X, TMT1A, TNFAIP1, TNFRSF10A, TNFRSF19, TNFRSF21, TNFRSF8, TNIK, TNNC2, TNNT1, TOM1L2, TOMM40L, TOMM7, TOX, TOX3, TP53INP1, TPBG, TPD52, TRABD2A, TRAF3IP2, TRDN, TRIL, TRIM14, TRIM25, TRIM38, TRIM71, TRIML2, TRMT9B, TRNP1, TRO, TROAP, TRPC4, TRPM3, TSHZ1, TSHZ2, TSLIG3A, TSPAN11, TSPAN18, TSPO, TSPOAP1, TSPYL4, TSTD1, TTC12, TTC28, TTC3, TTLL12, TTLL3, TTYH1, TUBA1A, TUBA4A, TUBB6, TUBGCP5, TUNAR, TXLNG, TYMS, UBALD1, UBE2J1, UBE2Q2, UBTD1, UEVLD, UGP2, UGT3A2, UGT8, UHRF1, ULK2, UNC13A, UNC5B, UNC79, UNC93B1, UPP1, UQCRH, USO1, USP28, USP3, USP32, USP44, USP9X, UTF1, UXS1, VAMP2, VAMP8, VASH1, VASH2, VASP, VAT1, VCAM1, VENTX, VEPH1, VIM, VIPR2, VLDLR, VPS37D, VRTN, VSIG10, VWA1, VWDE, WASF1, WASF3, WDR13, WDR43, WDR86, WFDC2, WFIKKN1, WIPF1, WIPF3, WLS, WNT2B, WNT4, WNT5A, WNT5B, WNT7B, WNT8B, WSCD1, WTIP, WWC1, WWC2, XKR4, XPA, XPR1, YAF2, YBX2, YDJC, YPEL1, YPEL2, ZBTB16, ZBTB22, ZBTB3, ZC3H12C, ZC3H6, ZDBF2, ZDHHC22, ZDHHC23, ZEB1, ZFHX3, ZFHX4, ZFP36L1, ZFP42, ZFYVE16, ZHX1, ZIC1, ZIC3, ZIK1, ZKSCAN1, ZKSCAN2, ZMAT1, ZNF101, ZNF134, ZNF197, ZNF202, ZNF250, ZNF256, ZNF267, ZNF296, ZNF316, ZNF362, ZNF385B, ZNF398, ZNF428, ZNF445, ZNF480, ZNF483, ZNF486, ZNF503, ZNF518B, ZNF519, ZNF521, ZNF525, ZNF528, ZNF577, ZNF580, ZNF587B, ZNF589, ZNF593OS, ZNF595, ZNF600, ZNF613, ZNF614, ZNF618, ZNF649, ZNF664, ZNF667, ZNF672, ZNF675, ZNF677, ZNF70, ZNF703, ZNF704, ZNF717, ZNF721, ZNF761, ZNF770, ZNF785, ZNF800, ZNF829, ZNF836, ZNF850, ZNF880, ZNF90, ZSCAN10, ZSCAN2, ZSWIM6, ZYG11A

Column: GLIA-73-2167-s010.xlsx-STab8-DS_DEGs-Unnamed_25
Genes (1719): A2M, AACS, AARS1, AASS, ABCA1, ABCA5, ABHD12B, ABHD2, ABHD5, ABTB2, ACKR3, ACOT13, ACOT8, ACOXL, ACP2, ACTA2, ACTC1, ADAM19, ADAMTS16, ADAMTS18, ADAMTS2, ADAMTS4, ADAMTS8, ADAMTS9, ADCY2, ADGRG1, ADGRG2, ADGRL3, ADM, ADRA2A, AEN, AFF1, AFG3L2, AGBL1, AGPAT2, AGPAT3, AHDC1, AIFM2, AJAP1, AJUBA, AKAP1, AKIRIN1, AKR7A2, AKT3, ALDH1A1, ALDH2, ALDOC, ALG10B, ALG9, ALKAL2, ALKBH2, ALPL, AMMECR1, AMOTL1, AMOTL2, AMPH, ANAPC13, ANGPT2, ANKMY2, ANKRD18A, ANKRD33B, ANKRD34B, ANKRD36C, ANKRD6, ANOS1, ANTXR2, ANXA11, AP1M2, AP1S2, AP1S3, APBB1, APCDD1, APELA, APLNR, APLP1, APOE, APOLD1, APPBP2, APPL2, APRT, ARFGEF1, ARFGEF3, ARHGAP10, ARHGAP15, ARHGAP18, ARHGAP24, ARHGAP26, ARHGAP28, ARHGAP4, ARHGAP42, ARHGEF16, ARHGEF17, ARHGEF19, ARHGEF5, ARID5B, ARK2C, ARL2BP, ARL4C, ARNT2, ARRB1, ARSD, ARSL, ARX, ASAP2, ASF1B, ASS1, ASTN1, ASXL1, ASXL3, ATCAY, ATOH8, ATP11C, ATP2B1, ATP5F1E, ATP5PD, ATP7A, ATXN1, ATXN7L1, AUTS2, B3GALNT1, B3GALT1, B3GALT5, B3GAT2, B3GLCT, B3GNT2, B3GNT7, B4GALNT4, B4GALT4, BAALC, BACE1, BACH2, BAG2, BAHCC1, BARHL1, BARHL2, BCAR3, BCAT2, BCL11A, BCL11B, BCL7C, BCO1, BCOR, BCORL1, BEND3, BEND4, BICDL2, BIK, BLVRA, BLVRB, BMF, BMI1, BMPR1B, BMPR2, BNC2, BNIP3L, BOC, BRICD5, BST2, BTBD9, BTD, BTF3, BTG2, C13orf42, C19orf12, C19orf33, C1GALT1, C1QTNF6, C1orf115, C1orf53, C20orf96, C21orf58, C2CD4C, C2orf15, C5, C5orf24, C6orf132, C6orf89, CAB39L, CABLES1, CABLES2, CABP1, CACHD1, CACNA2D1, CACNB3, CACNG8, CADM1, CADM3, CADPS2, CALB1, CALN1, CAMK1, CAMK2N1, CAMK2N2, CAMKV, CAP2, CAPG, CAPN1, CAPN2, CAPS2, CARD10, CARD8, CASP3, CAVIN1, CBR1, CBR3, CBX6, CCDC102B, CCDC148, CCDC15, CCDC160, CCDC169, CCDC177, CCDC181, CCDC186, CCDC191, CCDC30, CCDC50, CCDC69, CCDC74A, CCDC80, CCDC92, CCDC92B, CCKBR, CCL2, CCN2, CCNG2, CD24, CD2AP, CD47, CD82, CD9, CD99, CD99L2, CDC37L1, CDCA7L, CDCP1, CDH1, CDH11, CDH2, CDH20, CDH3, CDH6, CDH8, CDK2, CDK7, CDKL5, CDON, CDS1, CDYL, CEBPZ, CEBPZOS, CEMIP2, CEP112, CEP170B, CEP41, CER1, CES2, CFAP210, CFAP68, CFAP77, CFAP95, CGN, CGNL1, CHCHD10, CHFR, CHMP3, CHRM3, CHST6, CHST7, CHST8, CHST9, CIBAR1, CKMT1A, CKMT1B, CLDN1, CLDN10, CLDN6, CLDN7, CLGN, CLHC1, CLN5, CLU, CMTM3, CMYA5, CNKSR3, CNMD, CNN1, CNTFR, CNTN1, CNTN2, COBL, COBLL1, COL11A1, COL14A1, COL1A1, COL1A2, COL2A1, COL4A5, COL4A6, COL5A2, COL6A1, COL6A2, COL9A1, COL9A2, COL9A3, COLEC12, COLGALT1, COLGALT2, COMMD3, COMTD1, COTL1, CPE, CPNE7, CPS1, CPT1A, CPT1C, CR1L, CRABP2, CRACR2B, CRB2, CREB5, CRIP2, CRIPTO, CROCC, CROT, CRYBG1, CRYBG3, CRYM, CSAD, CST3, CSTPP1, CTNNA2, CTNND2, CTSC, CTSV, CTTNBP2, CTXN1, CUEDC1, CUEDC2, CUL9, CXCL12, CXCL14, CXCR4, CXXC4, CYB5A, CYB5R1, CYCS, CYP26A1, CYP2S1, DAB2, DACH1, DAP, DAPK1, DAPK2, DBNDD1, DCAF12, DCAF4, DCAKD, DCHS1, DCLK1, DCLK2, DCPH1, DCTN3, DCUN1D4, DDAH2, DDHD2, DDIT4, DDX21, DEGS1, DENND1B, DENND2B, DENND5B, DENND6A, DENND6B, DEPTOR, DESI2, DET1, DGKA, DGKZ, DHRS3, DHX32, DIAPH2, DIPK1C, DIXDC1, DKK1, DLAT, DLC1, DLGAP1, DLL1, DMKN, DMRT3, DMRTA1, DMRTA2, DMXL1, DMXL2, DNAJB6, DNALI1, DNMT3B, DOCK11, DOCK5, DOCK6, DOK6, DPEP3, DPF1, DPPA2, DPPA3, DPPA4, DPYSL3, DPYSL4, DPYSL5, DRD4, DSEL, DSG2, DSP, DTX2, DTX4, DUSP16, DUSP5, DUSP6, DUSP8, DYNLT2B, DZIP1, DZIP1L, E2F2, E2F6, ECEL1, ECHDC2, EDIL3, EDN1, EDNRA, EDNRB, EEF1A2, EEF1AKMT1, EFEMP2, EFHC1, EFNB1, EFNB3, EFR3B, EID2B, EIF2AK4, EIF4ENIF1, ELAVL3, ELF1, ELF3, ELOVL4, EMC7, EMID1, EMP2, EMX2, ENDOV, ENKD1, ENPP1, ENTREP3, EOMES, EPB41L4B, EPCAM, EPHA1, EPHA7, EPHB1, EPHB3, EPHX2, EPHX3, EPS8L2, ERBB2, ERBB3, ERBB4, ERMARD, ERVK3-1, ERVMER34-1, ESCO1, ESRP1, ESRP2, ETFRF1, ETS2, ETV4, EXD3, EXOC2, EXOSC5, EXPH5, EYA2, EZR, F11R, F2RL1, FAABTP, FABP5, FADS1, FADS2, FAM107A, FAM110B, FAM114A1, FAM120B, FAM124A, FAM169A, FAM20A, FAM20C, FAM217B, FAM227A, FAM228B, FAM89B, FAP, FBLIM1, FBN1, FBN2, FBRS, FBXL17, FBXO2, FBXO4, FBXO44, FERMT1, FEZ1, FEZ2, FEZF2, FGF19, FGF2, FGF4, FGFR3, FHL2, FHOD3, FIGN, FILIP1, FIZ1, FKBP4, FLNB, FLRT2, FLT1, FLVCR1, FNDC3A, FNDC5, FNIP2, FOSL2, FOXA2, FOXA3, FOXD3, FOXE3, FOXH1, FOXN3, FOXO1, FOXO4, FPGT, FRAT1, FRAT2, FRMD4A, FRMD4B, FRRS1L, FRZB, FXYD5, FZD2, FZD3, FZD8, GABARAPL1, GABBR2, GABRB3, GALC, GALNT16, GALNT3, GALNT6, GALNT7, GAP43, GAS1, GCLC, GCNT2, GDF3, GDPD2, GFPT2, GGH, GKAP1, GLB1L3, GLCE, GLI1, GLI3, GLIPR2, GLIS3, GLT1D1, GLT8D1, GNAZ, GNB4, GNG12, GNG4, GNL3, GNPTAB, GOLGA1, GOLGA8A, GOLGA8B, GOPC, GPC3, GPC4, GPC6, GPLD1, GPM6A, GPR143, GPR153, GPR160, GPR173, GPR176, GPSM1, GPSM2, GRB7, GREB1, GRHL2, GRID2, GRM3, GRM4, GRTP1, GSAP, GSDMD, GSE1, GSTM3, GSTO2, GSTP1, GUCA1A, GVQW3, H6PD, HACL1, HAPLN1, HAUS5, HDAC6, HDAC9, HEMK2, HEPH, HERC5, HES1, HES4, HES5, HESX1, HEY1, HEY2, HGSNAT, HHAT, HHLA1, HK1, HLTF, HMOX2, HOMER3, HOMEZ, HOOK2, HP1BP3, HPDL, HPGD, HRH2, HRK, HS3ST3A1, HS3ST5, HS6ST2, HS6ST3, HSD11B1L, HSD11B2, HSD17B4, HSF2, HSPA1A, HSPA2, HSPA9, HSPG2, HTATIP2, HTRA1, HUNK, ICA1, ICA1L, ID3, ID4, IDH2, IDH3A, IDO1, IDS, IER5L, IFITM3, IFT140, IFT52, IFT74, IFT81, IFT88, IGDCC3, IGDCC4, IGFBP2, IGFBP3, IGFBP5, IGSF1, IGSF8, IKBIP, IKZF2, IL11RA, IL13RA1, IL6ST, ILDR2, IMMP1L, INA, INHBA, INO80D, INPP1, INPP5D, INSR, IQCE, IQCK, IQGAP1, IQSEC2, IRAG1, IRF2BPL, IRX1, IRX2, IRX3, ISOC2, ISYNA1, ITGA5, ITGA6, ITM2A, ITPK1, ITPR2, ITPR3, ITPRID2, ITPRIPL2, ITSN2, JADE1, JADE2, JAG1, JAG2, JAKMIP2, JARID2, JAZF1, JMJD1C, JRK, JUN, KALRN, KANK4, KAT7, KCNC4, KCND2, KCNG3, KCNJ13, KCNK1, KCNK10, KCNK12, KCNK6, KCNMA1, KCNN2, KCNS3, KCNT2, KCTD20, KDF1, KDM6B, KDR, KIF13A, KIF1A, KIF21A, KIF5A, KIF5C, KIFAP3, KIFBP, KIFC2, KIT, KIZ, KLF7, KLHDC8A, KLHDC8B, KLHL14, KLHL22, KLHL27, KLHL4, KLKB1, KRAS, KRT18, KRTCAP3, KSR2, L1TD1, LACTB, LAD1, LAMA1, LAMB1, LAMB2, LANCL1, LAPTM4B, LARGE2, LARP1B, LBH, LCK, LDB2, LEF1, LEMD1, LFNG, LGALS1, LGALS8, LGI1, LHFPL4, LHX1, LHX5, LHX9, LIM2, LIMA1, LINGO1, LITAF, LIX1L, LMF1, LMO3, LMOD1, LMX1A, LOXL1, LPAR3, LPIN1, LPL, LRAT, LRATD1, LRP2, LRP4, LRRC2, LRRC4, LRRC4C, LRRC57, LRRC8C, LRRIQ1, LSAMP, LTB4R, LTBP4, LUZP2, LYAR, LYN, LYPD1, LYRM9, LZTS3, MACROH2A1, MACROH2A2, MAD2L2, MAGED1, MAGEH1, MAGI2, MAL2, MAML3, MANEAL, MAP1A, MAP2, MAP3K11, MAP3K21, MAP3K6, MAP4K1, MAP6, MAP7, MAP7D1, MAPK13, MARCHF3, MARCKS, MARVELD2, MARVELD3, MAST2, MAST4, MATCAP1, MATK, MB21D2, MBNL2, MBP, MCC, MCOLN3, MCRIP2, MDFIC, MDGA1, ME3, MECOM, MEF2C, MEGF10, MEGF9, MEIS1, MEIS2, MET, METRN, MFGE8, MGAT4C, MGMT, MGST1, MICB, MID1, MID1IP1, MIMS1, MINDY2, MITF, MIXL1, MKS1, MLEC, MLF1, MLKL, MLLT3, MME, MMP24, MMP25, MMRN1, MOB3A, MOK, MORN2, MORN4, MPV17L, MRAP2, MRC2, MRPL34, MRS2, MSANTD4, MSI1, MSRB3, MSX1, MT1E, MT1F, MT1G, MT1H, MT1M, MT1X, MT2A, MTA3, MTCL1, MTMR12, MUC3A, MVB12B, MXD3, MXD4, MXRA8, MYLIP, MYLK, MYO18A, MYO1E, MYO5B, MYOZ3, MYSM1, MZF1, NACC1, NACC2, NADK2, NANOG, NAV1, NAV3, NCALD, NCAM1, NCOA6, NCOA7, NDN, NDUFAB1, NDUFAF6, NDUFAF7, NECAB1, NECAB3, NEDD9, NEFH, NEFL, NEK6, NEK8, NEK9, NEO1, NFATC1, NFE2L3, NFIB, NFKBIB, NHLH1, NIBAN1, NIPAL1, NKAIN3, NKD1, NKX1-2, NLGN1, NLGN4X, NLN, NLRP1, NMI, NMRK2, NMU, NOG, NOL11, NOL4L, NOP16, NOP56, NOS1, NOS2, NOVA1, NPC1, NPHP3, NQO2, NR2E1, NR2F1, NR2F2, NR3C1, NRIP1, NRIP3, NRP1, NRTN, NRXN1, NSD2, NSG1, NSMAF, NUAK1, NUAK2, NUCLEOLIN, NUP35, NXT1, OAF, OAT, ODAD4, ODC1, ODF2, OGDHL, OLFM2, OLFM3, OLFML3, OLIG3, OPN3, ORAI1, OSBPL10, OTX1, OTX2, P2RY11, P3H2, PACSIN3, PAG1, PAK1, PAK3, PALLD, PALM3, PAPPA, PAPSS2, PARP1, PARP14, PARVA, PATJ, PAX3, PAX5, PAX6, PAX7, PBDC1, PBK, PCBP4, PCDH1, PCDH11X, PCDH17, PCDH19, PCDH8, PCDH9, PCED1A, PCK2, PCLAF, PCNX4, PCSK9, PCYOX1L, PCYT1B, PDCD2L, PDCD4, PDGFA, PDGFC, PDK3, PDLIM1, PDLIM7, PDPN, PDZD4, PELI1, PFKFB2, PFKFB3, PFKFB4, PGM2L1, PHACTR2, PHC1, PHC2, PHLDA1, PHLDA2, PHLDA3, PHTF1, PIAS1, PIBF1, PIK3C2B, PIK3CD, PIK3R1, PIK3R3, PIM1, PIM2, PINX1, PIP4P2, PIPOX, PITPNC1, PIWIL2, PKIA, PKNOX1, PKNOX2, PLA2G3, PLAAT3, PLAAT5, PLAC9, PLAGL1, PLAGL2, PLAT, PLCB1, PLCE1, PLEKHA4, PLEKHG1, PLEKHG2, PLPP1, PLPP2, PLPP7, PLS1, PLS3, PLSCR1, PLXNA2, PMAIP1, PMM2, PNCK, PNP, PNPLA3, PODXL, POFUT4, POLR1G, POLR3G, POLR3GL, POU2F2, POU3F2, POU3F3, POU3F4, POU4F1, POU5F1, POU5F1B, PPARGC1B, PPIC, PPL, PPM1B, PPM1H, PPM1N, PPP1R14A, PPP1R3B, PPP2R2B, PPP2R2C, PPP2R5A, PPT2, PRAF2, PRDM14, PRDM16, PRDM2, PRDX1, PRELID2, PRH1, PRICKLE1, PRIMPOL, PRKAR1B, PRKCA, PRKCD, PRNP, PROCR, PROSER3, PRR14, PRRT2, PRRX2, PRSS12, PRSS16, PRSS8, PRTFDC1, PRTG, PRXL2A, PSIP1, PSMG3, PSTPIP2, PTAR1, PTCH1, PTCHD1, PTGR1, PTGR3, PTH1R, PTK2B, PTMA, PTPN11, PTPN18, PTPN5, PTPN9, PTPRM, PTPRN, PTX3, PURG, PVR, PWWP2A, PWWP3B, PXMP2, PYCARD, PYGO1, PYGO2, RAB11FIP1, RAB11FIP4, RAB15, RAB20, RAB25, RAB29, RAB34, RAB3B, RAB6B, RABGAP1L, RABL2A, RAC3, RAI1, RALGDS, RAP1GAP2, RAPGEF5, RARG, RARRES2, RASGEF1A, RASGRP2, RASL11B, RBFOX1, RBFOX3, RBM47, RBP7, RBPJ, RBPMS, RBPMS2, RCAN2, RCAN3, RCBTB2, REEP5, RESF1, RET, REV3L, REXO2, RFLNB, RFTN1, RFX2, RFX4, RGL1, RGL3, RGMA, RGS10, RGS5, RHBDD2, RHBDL3, RHOB, RHOBTB1, RHOBTB3, RHOC, RHOF, RIF1, RIGI, RIMS4, RIN2, RINL, RIPK4, RIPPLY3, RMND5B, RNASET2, RNF125, RNF144A, RNF145, RNF152, RNF175, RNF217, RNFT2, ROBO2, RORA, RPF2, RPP25, RPRM, RPRML, RPS6KA3, RRAGD, RRAS2, RRM2B, RSPH3, RSPO1, RSPO2, RSPO3, RTL5, RTL8B, RTN1, RTN4IP1, RTP1, RUFY2, RUNX1T1, RYR1, RYR2, S100A10, SACK1F, SACK1G, SAMD4A, SAMD5, SAMHD1, SANBR, SARM1, SC5D, SCAMP5, SCARA3, SCARB1, SCD5, SCG3, SCGB3A2, SCML1, SCN1B, SCN9A, SCNN1A, SCUBE1, SCUBE2, SCUBE3, SDC2, SDC4, SDHD, SDK2, SEC24D, SEL1L3, SELENOP, SEMA3A, SEMA3C, SEMA3D, SEMA5B, SEMA6A, SENP2, SEPHS1, SEPSECS, SERP2, SERPINB9, SERTAD2, SERTAD4, SESN3, SETBP1, SFMBT2, SFRP2, SFT2D3, SGK1, SGK3, SH2D5, SH3GL3, SH3KBP1, SHANK2, SHF, SHFL, SHISA9, SIGIRR, SIMC1, SIPA1L2, SIRT1, SKIDA1, SKIL, SLC12A8, SLC16A1, SLC17A5, SLC18B1, SLC1A2, SLC22A17, SLC22A23, SLC24A2, SLC25A1, SLC25A19, SLC25A24, SLC27A3, SLC29A1, SLC2A13, SLC2A3, SLC2A4RG, SLC30A3, SLC35D1, SLC35E2B, SLC35F2, SLC38A5, SLC39A10, SLC39A14, SLC41A3, SLC43A1, SLC44A1, SLC4A11, SLC66A3, SLC68A1, SLC6A16, SLC6A6, SLC7A2, SLC7A3, SLC7A6, SLC9A7, SLCO1A2, SLCO4A1, SLCO4C1, SLIRP, SLIT2, SMAD3, SMARCA2, SMARCD3, SMG6, SMIM10L2A, SMIM8, SMPDL3B, SNCA, SNRPN, SNTG2, SOBP, SORBS1, SORBS2, SORCS2, SORL1, SOX1, SOX10, SOX15, SOX3, SOX5, SOX6, SOX9, SP5, SPA17, SPACA6, SPART, SPATA33, SPEG, SPHK1, SPINK5, SPINT1, SPINT2, SPOCK1, SPRY2, SPRY4, SPSB2, SPSB4, SPTBN1, SPTLC2, SRGAP3, SRR, SRRM3, SRY, SSBP4, SSTR2, ST14, ST3GAL1, ST3GAL3, ST6GAL1, ST6GAL2, ST6GALNAC5, ST8SIA2, ST8SIA3, STAT6, STC2, STEAP2, STK10, STMN3, STMN4, STOM, STOX1, STOX2, STX3, SUFU, SULF1, SUMF1, SUN2, SVIP, SWAP70, SYDE1, SYNGR1, SYNGR3, SYT11, SYT14, SYT17, SYT2, SYT6, TAF4B, TAF5, TAGLN3, TALDO1, TANC1, TANC2, TAOK3, TAP1, TAP2, TAPBP, TARS1, TBC1D15, TBC1D23, TBC1D4, TBC1D5, TBC1D9, TBCC, TBCK, TBL1Y, TBX1, TBX2, TBX3, TC2N, TCAF1, TCEA1, TCEA2, TCEAL5, TCEAL7, TCHP, TCTN1, TDRP, TEAD4, TENM4, TENT5A, TENT5B, TERF1, TESC, TESK2, TESMIN, TET2, TFAP2A, TFAP2B, TFCP2L1, TFE3, TFPI, THBS2, THEM4, THEMIS2, THRB, THSD4, THY1, TIMM8A, TIMP3, TIMP4, TJP2, TJP3, TLCD1, TLCD5, TMCC3, TMEM106C, TMEM125, TMEM132B, TMEM132C, TMEM151B, TMEM158, TMEM164, TMEM169, TMEM178A, TMEM200B, TMEM231, TMEM263, TMEM38A, TMEM45A, TMEM54, TMEM64, TMEM67, TMEM88, TMEM8B, TMEM91, TMSB15A, TMSB4X, TMT1A, TNFAIP1, TNFRSF10A, TNFRSF19, TNFRSF21, TNFRSF8, TNIK, TNNC2, TNNT1, TOM1L2, TOMM40L, TOMM7, TOX, TOX3, TP53INP1, TPBG, TPD52, TRABD2A, TRAF3IP2, TRDN, TRIL, TRIM14, TRIM25, TRIM38, TRIM71, TRIML2, TRMT9B, TRNP1, TRO, TROAP, TRPC4, TRPM3, TSHZ1, TSHZ2, TSLIG3A, TSPAN11, TSPAN18, TSPO, TSPOAP1, TSPYL4, TSTD1, TTC12, TTC28, TTC3, TTLL12, TTLL3, TTYH1, TUBA1A, TUBA4A, TUBB6, TUBGCP5, TUNAR, TXLNG, TYMS, UBALD1, UBE2J1, UBE2Q2, UBTD1, UEVLD, UGP2, UGT3A2, UGT8, UHRF1, ULK2, UNC13A, UNC5B, UNC79, UNC93B1, UPP1, UQCRH, USO1, USP28, USP3, USP32, USP44, USP9X, UTF1, UXS1, VAMP2, VAMP8, VASH1, VASH2, VASP, VAT1, VCAM1, VENTX, VEPH1, VIM, VIPR2, VLDLR, VPS37D, VRTN, VSIG10, VWA1, VWDE, WASF1, WASF3, WDR13, WDR43, WDR86, WFDC2, WFIKKN1, WIPF1, WIPF3, WLS, WNT2B, WNT4, WNT5A, WNT5B, WNT7B, WNT8B, WSCD1, WTIP, WWC1, WWC2, XKR4, XPA, XPR1, YAF2, YBX2, YDJC, YPEL1, YPEL2, ZBTB16, ZBTB22, ZBTB3, ZC3H12C, ZC3H6, ZDBF2, ZDHHC22, ZDHHC23, ZEB1, ZFHX3, ZFHX4, ZFP36L1, ZFP42, ZFYVE16, ZHX1, ZIC1, ZIC3, ZIK1, ZKSCAN1, ZKSCAN2, ZMAT1, ZNF101, ZNF134, ZNF197, ZNF202, ZNF250, ZNF256, ZNF267, ZNF296, ZNF316, ZNF362, ZNF385B, ZNF398, ZNF428, ZNF445, ZNF480, ZNF483, ZNF486, ZNF503, ZNF518B, ZNF519, ZNF521, ZNF525, ZNF528, ZNF577, ZNF580, ZNF587B, ZNF589, ZNF593OS, ZNF595, ZNF600, ZNF613, ZNF614, ZNF618, ZNF649, ZNF664, ZNF667, ZNF672, ZNF675, ZNF677, ZNF70, ZNF703, ZNF704, ZNF717, ZNF721, ZNF761, ZNF770, ZNF785, ZNF800, ZNF829, ZNF836, ZNF850, ZNF880, ZNF90, ZSCAN10, ZSCAN2, ZSWIM6, ZYG11A
